Paper: PMC4416243
Gene lists read by software from the paper's tables and supplementary files (Rummagene). Names were converted to human gene symbols, whatever the organism studied; row order is not kept.

Column: 40104_2014_Article_150.nxml--Gene
Caption: not include all known SLC genes (e.g., notably absent are SLC2 sugar transporter genes SLC2A**1**)  Expression (FPKM) of SLC genes by short cuboidal and tall columnar trophoblast epithelial cells (see Figure 2 ) from pig placenta collected on day 85 of gestation by laser capture microdissection (n = 4 pigs)SLC1A3SLC1A5SLC2A10SLC2A12SLC2A13SLC2A4SLC3A1SLC4A1APSLC4A4SLC4A7SLC5A6SLC6A6SLC6A8SLC7A2SLC7A4SLC7A7SLC7A8SLC7A9SLC9A1SLC9A3R1SLC9A6SLC9A8SLC9A9SLC10A7SLC12A6SLC13A3SLC13A4SLC14A1SLC15A1SLC15A2SLC16A10SLC16A12SLC16A14SLC16A7SLC16A9SLC17A5SLC19A2SLC20A1SLC22A18SLC22A23SLC22A3SLC25A1SLC25A11SLC25A12SLC25A13SLC25A14SLC25A17SLC25A20SLC25A24SLC25A25SLC25A26SLC25A27SLC25A28SLC25A3SLC25A32SLC25A33SLC25A36SLC25A37SLC25A43SLC25A44SLC25A46SLC25A5SLC26A2SLC27A4SLC27A6SLC29A1SLC29A3SLC30A4SLC30A6SLC30A7SLC30A9SLC31A2SLC35A1SLC35A3SLC35A4SLC35A5SLC35B1SLC35B2SLC35B3SLC35C1SLC35D1SLC35E1SLC35E3SLC35F2SLC35F5SLC36A1SLC36A4SLC37A1SLC37A4SLC38A1SLC38A6SLC38A7SLC38A9SLC39A11SLC39A14SLC39A7SLC39A8SLC39A9SLC44A1SLC44A2SLC44A3SLC44A4SLC46A3SLC47A1SLC47A2SLCO2A1SLCO2B1SLCO4C1
Genes (108): NHERF1 SLC10A7 SLC12A6 SLC13A3 SLC13A4 SLC14A1 SLC15A1 SLC15A2 SLC16A10 SLC16A12 SLC16A14 SLC16A7 SLC16A9 SLC17A5 SLC19A2 SLC1A3 SLC1A5 SLC20A1 SLC22A23 SLC22A3 SLC25A1 SLC25A11 SLC25A12 SLC25A13 SLC25A14 SLC25A17 SLC25A20 SLC25A24 SLC25A25 SLC25A26 SLC25A27 SLC25A28 SLC25A3 SLC25A32 SLC25A33 SLC25A36 SLC25A37 SLC25A43 SLC25A44 SLC25A46 SLC25A5 SLC26A2 SLC27A4 SLC27A6 SLC29A1 SLC29A3 SLC2A10 SLC2A12 SLC2A13 SLC2A4 SLC30A4 SLC30A6 SLC30A7 SLC30A9 SLC31A2 SLC35A1 SLC35A3 SLC35A4 SLC35A5 SLC35B1 SLC35B2 SLC35B3 SLC35C1 SLC35D1 SLC35E1 SLC35E3 SLC35F2 SLC35F5 SLC36A1 SLC36A4 SLC37A1 SLC37A4 SLC38A1 SLC38A6 SLC38A7 SLC38A9 SLC39A11 SLC39A14 SLC39A7 SLC39A8 SLC39A9 SLC3A1 SLC44A1 SLC44A2 SLC44A3 SLC44A4 SLC46A3 SLC47A1 SLC47A2 SLC4A1AP SLC4A4 SLC4A7 SLC5A6 SLC67A1 SLC6A6 SLC6A8 SLC7A2 SLC7A4 SLC7A7 SLC7A8 SLC7A9 SLC9A1 SLC9A6 SLC9A8 SLC9A9 SLCO2A1 SLCO2B1 SLCO4C1
